Paper: PMC10743608
Gene lists read by software from the paper's tables and supplementary files (Rummagene). Names were converted to human gene symbols, whatever the organism studied; row order is not kept.

Column: ijms-24-17535.nxml--Unnamed_0
Caption: bladder biopsies conducted after OncoTherad® (MRB-CFI-1) treatment application than in pre-treatment biopsies (Figure 5A,B; **Table 5**)  Mean ± standard deviation of total immunoreactivity (%) observed for different antigens, both before and after OncoTherad® (MRB-CFI-1) treatment applicationAntigensTLR4TRIFTBK1IRF3IFN-γCX3CR1iNOSFOXP3PD-L1CTLA4
Genes (8): CD274, CTLA4, CX3CR1, FOXP3, IRF3, TBK1, TICAM1, TLR4
